Source: Rummagene, which extracts columns of genes from supplementary tables. Genes are given as human symbols even where the study used another organism, and not in the table's order.

Genes (160): A1BG A2M ACAT1 ACTB ACTC1 ACTG1 ACTR1A ADAT1 ADH1B ADH4 ADH7 AGER AHNAK AK1 ALB ALDOA ANXA2 ANXA6 APOA1 BANF1 BCHE BGN BLVRB C3 CA1 CA2 CAV1 CAVIN1 CAVIN2 CD163 CD34 CEP44 CFL1 CHAC2 CLIC1 CLIC5 CLTC CNN1 COL4A1 COL6A3 COL6A6 COPG1 CP CPNE3 CTSD CYCS DCN DES DKK3 DMKN DOP1B DPT EEF1A1 EEF1G EHD2 ESYT1 EZR F13A1 FABP4 FLNA GAA GFOD2 GPAT4 GPRC5A GSTO1 GSTP1 H1-10 H1-4 H2AJ H2BC5 HBA1 HBB HBD HBE1 HBG1 HBZ HP HPS5 HPX HSPA8 IARS2 IDH2 INPP4B IQGAP1 ITGA2 KIF5B KPNB1 LDHA LDHB LGALS1 LMO7 LUM LYST MDC1 MFAP4 MIA3 MICAL3 MICU1 MINK1 MLX MSLN MSN MVP MYH11 MYH7B MYH9 MYL12A NAPSA NRP1 NUDT5 OGDH OGN ORM1 P4HB PABPC5 PAPOLB PCCA PEBP1 PKM PLEC PRDX1 PRDX2 PRDX5 PRSS2 PTPN14 RASAL3 S100A10 S100A4 SAR1B SELENBP1 SEPTIN7 SERPINA1 SERPINA4 SFPQ SFTPA2 SFTPC SNRPD3 SOD3 SPATA20 SPTA1 SPTB SPTBN1 SUSD2 TAGLN TALDO1 TF TGM2 THUMPD3 TKT TP53I3 TPM4 TPPP3 TPSB2 TRIM28 TUBA1B TUBB4B VCP VIM WDR33 ZYX
Column: mmc2.xlsx-S6_Upregulated_proteins-gene_symbols; mmc2.xlsx-S6_Upregulated_proteins-HGNC

Genes (50): A2M ACTB ACTC1 ACTG1 ACTR1A AGER AHNAK ALB ANXA2 ANXA6 APOA1 BCHE C3 CAV1 CAVIN1 CAVIN2 CD163 CFL1 CLIC5 CNN1 CP CYCS EEF1A1 EEF1G EZR FLNA HBA2 HBB HBD HBE1 HBG1 HBZ HP HPX HSPA8 IQGAP1 MSN MYH11 MYH9 MYL12A ORM1 PRSS2 S100A10 S100A4 SERPINA1 TAGLN TF TPM4 VCP ZYX
Column: mmc2.xlsx-S8_LSCC_interactome-Gene_symbol

Paper: PMC12834927
